Gene lists read by software from the paper's tables and supplementary files (Rummagene). Names were converted to human gene symbols, whatever the organism studied; row order is not kept.

Genes (2385): AARD AATF ABAT ABCB4 ABCC4 ABCE1 ABCF2 ABHD16A ABHD17C ABHD18 ABHD3 ABHD5 ABI2 ABI3BP ABITRAM ABRAXAS1 ABRAXAS2 ABTB2 ACACA ACAD11 ACADVL ACAT1 ACBD3 ACCSL ACD ACLY ACOT1 ACOT13 ACOT2 ACOT9 ACOX3 ACP1 ACSL3 ACSS2 ACTR2 ACTR3B ACVR1 ADAM8 ADAMTS17 ADAR ADD1 ADD2 ADD3 ADGB ADGRG6 ADGRL2 ADI1 ADIPOR1 ADK ADNP ADO ADPGK ADPRS ADRM1 ADSL AEBP2 AFDN AFG2B AFTPH AGFG1 AGK AGPAT3 AGTPBP1 AHCY AIMP2 AK4 AK5 AKIP1 AKIRIN2 AKR1B1 AKR1C3 AKR7A2 AKT2 ALDH1A2 ALDH2 ALDH3A2 ALDH7A1 ALDH8A1 ALG2 ALG3 ALG9 ALKBH1 ALKBH2 ALKBH5 ALKBH7 ALMS1 ALOX15 ALS2 AMD1 AMOT AMPD3 ANAPC1 ANAPC10 ANAPC2 ANAPC5 ANKRA2 ANKRD37 ANKRD40 ANKRD46 ANKRD52 ANLN ANO10 ANO6 ANXA11 ANXA7 AP3B1 AP3M2 APEX1 APEX2 APOC1 APOO APPBP2 ARCN1 AREL1 ARF4 ARF5 ARFGEF1 ARGLU1 ARHGAP12 ARHGAP15 ARHGAP17 ARHGAP18 ARHGAP26 ARHGAP45 ARHGEF16 ARHGEF3 ARHGEF7 ARL3 ARL6IP6 ARL8B ARMC2 ARMC8 ARMC9 ARMH3 ARPC4 ARPC5L ARPIN ARPP19 ARRDC2 ASAH1 ASAH2B ASAP1 ASAP2 ASB3 ASCC3 ASF1A ASF1B ASMT ASNSD1 ASPH ASXL1 ASZ1 ATF2 ATF7IP2 ATG5 ATL2 ATP11C ATP1A1 ATP2A2 ATP2B1 ATP5F1A ATP5F1B ATP5MC2 ATP5MC3 ATP5MF ATP5MG ATP5MJ ATP5PB ATP6AP2 ATP6V0B ATP6V1C1 ATP6V1C2 ATP6V1F ATP7B ATRAID ATRNL1 ATXN7 AUH AUNIP B3GAT3 B4GALT3 B4GALT4 B9D1 BAALC BACC1 BACH1 BAIAP2 BAIAP2L1 BANF1 BANP BARD1 BATF3 BBIP1 BBS2 BBS9 BCAP31 BCAT2 BCKDHB BCL10 BCL2L10 BCL2L12 BCL7A BCLAF3 BDH2 BEND5 BET1L BICC1 BIN3 BIRC2 BIRC6 BLCAP BLM BLTP3B BMAL1 BMI1 BMP2K BMP6 BNIP1 BNIP3L BOD1L1 BOP1 BORA BPNT1 BRAF BRAT1 BRD1 BRD2 BRD3OS BRI3 BRINP1 BRK1 BRME1 BRWD1 BSCL2 BTF3 BTG1 BTRC BUB1B BUB3 BUD31 C10orf120 C11orf58 C11orf98 C12orf75 C17orf75 C19orf44 C1D C1GALT1C1 C1orf146 C1orf210 C1orf226 C1orf56 C20orf96 C2CD5 C2orf15 C2orf76 C3orf38 C4orf33 C5orf22 C5orf34 C5orf58 C6orf136 C9orf40 C9orf78 CA12 CACHD1 CACNA2D1 CACTIN CADM1 CALM2 CALML4 CAMK2A CAMK2G CAMKMT CAMLG CAMSAP1 CAND2 CANX CAPN10 CAPN13 CAPN2 CAPN7 CAPZA1 CARMIL1 CASP6 CASP8AP2 CAST CASTOR1 CATSPERB CBFB CBLB CBLL1 CBR4 CBX1 CBX3 CBY1 CCDC22 CCDC25 CCDC28A CCDC50 CCDC59 CCDC6 CCDC60 CCDC77 CCDC88A CCDC97 CCK CCNDBP1 CCNL1 CCNP CCNYL1 CCR3 CCSAP CCT8 CCZ1 CCZ1B CD36 CD47 CD55 CD83 CD99 CDC123 CDC26 CDC34 CDC37L1 CDC42BPA CDC45 CDC50A CDH17 CDIP1 CDIPT CDK1 CDK15 CDK7 CDPF1 CDR2 CDYL CENPA CENPP CENPQ CENPU CENPV CENPW CEP112 CEP120 CEP126 CEP128 CEP15 CEP152 CEP170 CEP41 CEP43 CEP44 CEP95 CETN3 CFAP298 CFAP58 CFAP77 CFAP96 CFAP97 CFDP1 CFL1 CFL2 CFTR CHAMP1 CHCHD1 CHCHD7 CHD4 CHD7 CHERP CHFR CHKB CHMP1B CHN2 CHP2 CHPT1 CHRNA7 CHST15 CHUK CIAO2B CIAPIN1 CIB1 CISD2 CKAP2 CKMT2 CKS2 CLDN12 CLK3 CLMB CLNS1A CLOCK CLP1 CLPTM1 CLPTM1L CLPX CLSTN2 CLTC CLTRN CMAS CMC1 CMKLR2 CMTM4 CMTR2 CNBP CNN1 CNNM2 CNOT10 CNOT11 CNOT2 CNOT4 CNOT6 CNOT6L CNOT8 CNRIP1 CNTNAP2 COA5 COBLL1 COCH COG5 COMMD1 COMMD10 COP1 COPB1 COPRS COPS3 COPS4 COPS5 COPS6 COPS8 COPS9 COQ8A COQ9 COX10 COX4I1 COX4I2 COX5B COX6A1 COX6C COX7A2 COX7A2L COX7B COXFA4 CPA1 CPAP CPED1 CPSF3 CR2 CRABP1 CREB1 CREB3L2 CREB5 CREBZF CREM CRISPLD1 CRK CRKL CRLF3 CRMP1 CRY1 CRYZ CS CSGALNACT2 CSNK1A1 CSNK1D CSNK1G1 CSNK2B CSTF2 CTNNA3 CTNNB1 CTNNBIP1 CTNND1 CTPS1 CTRB2 CTSC CTSV CTSZ CTTN CUEDC1 CUL1 CUTA CWC15 CWF19L2 CYB561A3 CYB5A CYLD CYP24A1 CYP26A1 CYSTM1 DACH1 DAP3 DAPK1 DCAF13 DCAF7 DCK DCLRE1A DCT DCTN3 DCTPP1 DCUN1D4 DCUN1D5 DDIAS DDX17 DDX19A DDX24 DDX28 DDX3X DDX3Y DDX47 DDX54 DDX59 DEDD DEF8 DEK DENND11 DEPDC4 DEPDC7 DERA DERL1 DERL3 DET1 DGKB DGUOK DHCR7 DHDDS DHX15 DHX32 DHX35 DHX36 DIPK1A DLG1 DLG2 DLG5 DMD DMRTA1 DMRTB1 DMTF1 DMXL1 DNAH10 DNAH11 DNAI7 DNAJC15 DNAJC19 DNAJC25-GNG10 DNAJC3 DNAL4 DNMBP DNTTIP2 DOCK7 DOK1 DPCD DPF2 DPM1 DRAM2 DRC10 DRC11 DRG2 DROSHA DSCC1 DSTN DTNBP1 DTWD1 DTYMK DUS4L DUSP14 DUSP16 DUSP19 DUSP5 DXO DYNC1I2 DYNLRB1 DYNLT1 DYNLT2B DYNLT3 EBAG9 EBF1 EBF2 EBP ECH1 EDC4 EDF1 EEF1A1 EEF1AKMT1 EEF1B2 EEF1E1 EEF2 EFCAB11 EFCAB7 EFHD1 EFL1 EFR3A EFTUD2 EHBP1 EI24 EID3 EIF1 EIF1AD EIF1AX EIF1B EIF2AK1 EIF2S1 EIF2S2 EIF2S3 EIF3E EIF3F EIF3G EIF3H EIF3I EIF3K EIF4A2 EIF4A3 EIF4B EIF4E1B EIF4G3 EIF4H EIPR1 ELAPOR2 ELAVL1 ELOA ELOB ELOVL5 ELOVL6 ELP4 EMC2 EMC3 EMC6 EMC9 EMG1 EML1 EML5 EMSY ENAH ENKD1 ENOPH1 ENTPD6 EPB41L2 EPC2 EPHX2 EPRS1 EPSTI1 ERAL1 ERBB4 ERC1 ERC2 ERCC6 ERGIC2 ERGIC3 ERH ERLIN1 ERMARD ERMP1 ERO1B ERP44 ERVW-1 ESCO2 ESF1 ESPL1 ETFA ETHE1 ETNK1 ETNK2 ETS1 ETV5 ETV6 EVL EWSR1 EXOSC1 EXOSC2 EXOSC7 EXOSC9 EXT1 EZHIP FABP3 FAF2 FAHD2A FAM131C FAM149A FAM167A FAM168B FAM169A FAM174B FAM184B FAM222B FAM24B FANCF FANCL FAR1 FARP2 FASTKD1 FASTKD2 FASTKD3 FAT1 FBRS FBXL12 FBXL20 FBXL3 FBXL7 FBXO15 FBXO16 FBXO30 FBXO33 FBXO34 FBXO4 FBXO43 FBXO45 FBXO8 FBXW11 FCHO1 FDFT1 FEM1C FEN1 FER FEZ2 FGD6 FGF14 FGGY FHIT FIBCD1 FIGNL1 FJX1 FKBP3 FLII FLVCR2 FMNL2 FN1 FNBP4 FNDC3B FOXK2 FOXN2 FOXO3 FOXP1 FOXP4 FRAT1 FRMD4A FST FUNDC1 FXN FYN FZD3 FZD4 G3BP1 GAB1 GABARAPL2 GABBR2 GABRG3 GABRP GABRR3 GAD1 GALC GALNT13 GANC GAPDH GARIN5A GAS7 GATB GBA2 GCC1 GCH1 GDAP1 GDAP2 GDF9 GEMIN2 GEMIN5 GEMIN8 GFM2 GGACT GGCT GGNBP2 GHDC GHITM GID8 GIGYF2 GINS1 GINS3 GIT1 GIT2 GLCCI1 GLE1 GLG1 GLMN GLOD4 GLRX2 GLRX5 GLS2 GLUD1 GLUL GLYATL1 GMDS GMFB GNA11 GNA12 GNA14 GNAI3 GNAQ GNB2 GNB5 GNG10 GNG4 GNMT GNPAT GNPDA2 GNPTG GOLPH3 GOLT1B GOSR2 GPAM GPATCH2 GPBP1L1 GPD2 GPHA2 GPHN GPR107 GPR137B GPR37 GPR63 GPT2 GPX8 GRHL1 GRIK2 GRK2 GRK3 GRM8 GRPEL1 GRSF1 GRTP1 GSKIP GSPT1 GSTM3 GTF2A1L GTF2E2 GTF2H1 GTF2H2 GTSF1 GUCD1 GXYLT2 GYG1 H2BC1 H2BC12 H4C16 HABP2 HACE1 HACL1 HARS1 HAT1 HDAC8 HDC HDGFL3 HDHD2 HEATR1 HEATR6 HECTD2 HERC2 HERC4 HERPUD1 HERPUD2 HES6 HEXB HEXIM1 HEY2 HGS HIC2 HIGD2A HIKESHI HINT1 HIPK3 HIRA HJURP HMCN1 HMGA1 HMGB3 HMGCR HNRNPA0 HNRNPA2B1 HNRNPC HNRNPD HNRNPH1 HNRNPK HNRNPM HNRNPR HOOK1 HOXA7 HSD17B4 HSDL1 HSF2BP HSF5 HSP90AA1 HSP90AB1 HSP90B1 HSPA4 HSPA5 HSPA8 HSPBAP1 HSPE1 HSPE1-MOB4 HTATIP2 HTRA2 ICA1 ICA1L ICE2 IER3IP1 IFNGR2 IFT25 IFT74 IFT80 IFTAP IGDCC3 IGFBP1 IGFBP2 IGSF11 IL4 ILDR2 ILF3 ILRUN IMMP1L IMMP2L IMMT IMPA1 IMPDH2 INO80D INPP5F INSIG1 INTS10 INTS12 INTS15 INTS7 INTS8 INTS9 IPO11 IPO5 IQCK IQGAP1 IQGAP2 IRF6 ISCU ITGAE ITGB3BP ITIH5 ITM2C ITPR1 ITPRID2 ITSN1 ITSN2 JAGN1 JAK2 JARID2 JAZF1 JKAMP JPH3 JUP KALRN KATNA1 KATNBL1 KBTBD2 KBTBD8 KCNC2 KCNE4 KCNH1 KCNN2 KCTD13 KCTD2 KCTD5 KDM1A KDM1B KDM3B KDM6A KEAP1 KHDC3L KHDRBS1 KIAA1671 KIAA2013 KICS2 KIDINS220 KIF14 KIF1B KIF20A KIF20B KIF26B KIF2A KIF3A KIF4A KIF6 KIFBP KLHL12 KLHL18 KLHL32 KLHL7 KMT2B KMT2C KNTC1 KPNA3 KRI1 KRR1 KRTCAP2 KSR1 KXD1 LAD1 LAGE3 LAMP2 LAMTOR2 LAMTOR5 LAPTM4B LARP4B LCA5 LCMT1 LEPROT LGMN LHFPL2 LIG4 LIMA1 LIN28A LIPT2 LLGL2 LMBR1 LMNB2 LMO1 LONP2 LRIG1 LRRC1 LRRC17 LRRC3 LRRC37B LRRC40 LRRC42 LRRC47 LRRC49 LRRC8B LRRCC1 LRRK1 LSM2 LSM8 LSR LSS LTA4H LTAP1 LTBP1 LTV1 LUC7L3 LY75-CD302 LYRM4 LYST LZIC M1AP MACROD2 MAD2L2 MAGI2 MAGI3 MAGOH MAIP1 MAJIN MAML3 MAN1A1 MAN1A2 MAN2B1 MANF MAP3K13 MAP3K7 MAP3K7CL MAP4K3 MAP7D1 MAP7D2 MAPK1 MAPKAP1 MAPRE3 MAST2 MAST4 MBIP MBOAT2 MCCC2 MCM10 MCM6 MCMBP MCRS1 MCTP1 MCTP2 MCTS1 MCUB MDFIC MDH1 MDM4 MEAF6 MED10 MED11 MED16 MED17 MED20 MED25 MED6 MED8 MEGF11 MEIKIN MELK MEST METRNL METTL14 METTL21A METTL23 METTL3 METTL8 MEX3C MFAP3L MFF MFN1 MGST2 MGST3 MIA2 MICU1 MIF MIF4GD MIIP MINDY2 MISO1 MITD1 MITF MIXL1 MKLN1 MKNK1 MKNK2 MKRN1 MKRN2 MLLT11 MLX MMAA MNAT1 MND1 MOB1A MOB1B MOB3A MOCOS MON2 MORF4L1 MORN2 MOSPD2 MPC2 MPG MPHOSPH9 MPP4 MPV17 MRC1 MRE11 MRM2 MRNIP MRPL13 MRPL15 MRPL17 MRPL18 MRPL22 MRPL24 MRPL28 MRPL3 MRPL32 MRPL34 MRPL35 MRPL37 MRPL4 MRPL46 MRPL48 MRPL53 MRPS14 MRPS15 MRPS16 MRPS18C MRPS23 MRPS26 MRPS33 MRPS9 MRRF MSH2 MSH3 MSL3 MSR1 MSRA MSTO1 MT-CYB MT-ND3 MT-ND4L MT-ND5 MT-ND6 MT1E MT1H MT2A MTA3 MTERF3 MTF2 MTMR2 MTMR3 MTMR4 MTPAP MTPN MTRES1 MTSS1 MTSS2 MTX2 MUTYH MXD1 MYCBP MYDGF MYL12B MYL6 MYLIP MYNN MYO6 MYO9B MZT2A MZT2B N4BP2 N4BP2L2 NAA30 NAA35 NAA38 NAALAD2 NAB1 NACA NADK2 NAE1 NAF1 NAIP NANOS1 NAP1L1 NAPG NARS2 NASP NAV1 NAV2 NBPF1 NCBP2 NCKAP1 NCOA2 NCOA6 NDC1 NDFIP1 NDFIP2 NDRG1 NDUFA11 NDUFA13 NDUFA2 NDUFA6 NDUFAF1 NDUFAF2 NDUFAF4 NDUFB3 NDUFB6 NDUFB8 NDUFC1 NDUFC2 NDUFS3 NDUFS4 NDUFS5 NEDD1 NEDD4 NEDD4L NEIL1 NEK1 NEK2 NELFA NELFB NELFE NELL1 NEMP2 NEO1 NETO1 NFE2L2 NFKBIA NFRKB NFXL1 NFYC NGLY1 NHLRC2 NHP2 NID2 NIN NIPA1 NIPAL3 NIPSNAP3A NKIRAS1 NKRF NKX6-2 NLGN1 NLRP13 NLRP2 NLRP7 NLRP9 NMD3 NME2 NME7 NMNAT3 NOAZFP NOL7 NOP10 NOP58 NPAS3 NPC2 NPM1 NPTN NR1H4 NR2C1 NRBF2 NRCAM NRDE2 NRIP3 NSD2 NSG1 NSL1 NSMCE1 NSUN2 NT5DC3 NTHL1 NTRK3 NUDCD1 NUDT11 NUDT14 NUDT15 NUDT5 NUDT6 NUMA1 NUMB NUP107 NUP133 NUP153 NUP160 NUP214 NUP35 NUP37 NUP42 NUP43 NUP54 NUP85 NUP88 NUS1 NUSAP1 NXNL2 NXT2 OARD1 OAT OAZ1 OBI1 OCLN OCM OCRL ODC1 OGT OLIG1 OOEP OOSP1 OOSP2 OOSP4A OPTN OR4F21 OR7E24 OR8G1 OR8G3 OR8G5 ORC5 OSBPL2 OSBPL9 OSR2 OSTC OSTM1 OTUD3 OTUD6B OTULINL OXR1 OXSR1 OXT P4HA1 P4HB PABIR1 PABPC1 PABPC1L PABPN1 PABPN1L PACSIN1 PAFAH1B1 PAFAH1B3 PAGE4 PAICS PAK1 PAK2 PAM16 PAN2 PAN3 PANK1 PAPSS1 PARD3 PARG PARK7 PARL PARP12 PARP16 PARPBP PASK PATJ PAXBP1 PBX3 PCBD1 PCBP1 PCBP2 PCCA PCDH11X PCGF1 PCGF5 PCGF6 PCLO PCMTD1 PCNP PCOLCE2 PCP4L1 PCSK5 PCTP PDCD2 PDCD4 PDCD5 PDCL3 PDE8A PDE8B PDGFRL PDIA5 PDK1 PDPK1 PDRG1 PDS5A PDS5B PDXDC1 PDZD2 PECR PEF1 PEG10 PELI1 PELO PER2 PEX16 PEX3 PFAS PFDN1 PFDN2 PFDN4 PFDN6 PFKFB2 PFKL PFN1 PFN2 PGAP2 PGCKA1 PGK1 PGM3 PGRMC2 PHAF1 PHAX PHB1 PHB2 PHF13 PHF7 PHOSPHO2 PHPT1 PI4KB PIAS2 PICALM PICK1 PID1 PIEZO2 PIGF PIGN PIGP PIGT PIGU PIGW PIKFYVE PIP4K2A PIP5K1B PISD PITRM1 PKP2 PLAA PLAC8 PLCB1 PLD1 PLEKHA5 PLEKHA7 PLEKHB1 PLEKHB2 PLEKHG1 PLEKHH3 PLGRKT PLOD3 PLPP4 PLPP5 PLPP6 PLPPR1 PLRG1 PLXNA4 PMM2 PMS1 POFUT1 POFUT3 POGLUT2 POLA1 POLB POLD3 POLE3 POLG2 POLI POLQ POLR1B POLR1F POLR1H POLR2B POLR2E POLR2F POLR2G POLR2H POLR2K POLR2M POLR3G POMP POMZP3 PON2 PON3 POP7 POPDC3 PPA2 PPDPF PPFIA1 PPIE PPIG PPIL1 PPIL2 PPIL3 PPM1A PPM1B PPM1D PPM1L PPP1CB PPP1CC PPP1R14C PPP1R16B PPP1R3C PPP1R3D PPP1R8 PPP2CA PPP2R2A PPP4R1 PPP4R4 PPP6C PPT1 PPT2 PPTC7 PRAP1 PRC1 PRCC PRDX5 PRELID2 PREP PREPL PRIM2 PRKAB1 PRKAR2B PRKRA PRMT2 PRMT5 PROSER1 PRPF3 PRPF31 PRR14 PRR16 PSAP PSKH1 PSMA1 PSMA2 PSMA3 PSMA6 PSMA7 PSMB2 PSMB3 PSMB6 PSMB7 PSMC4 PSMD12 PSMD2 PSMD4 PSMD5 PSMD6 PSMD9 PSME1 PSME3 PSME4 PSMG1 PSMG2 PSPH PTCD3 PTEN PTGFRN PTK2B PTMA PTOV1 PTPMT1 PTPN6 PTPRK PTPRN2 PTRHD1 PUS3 PWP1 PWWP2B PXYLP1 PYGO1 QDPR QKI QRICH1 QRSL1 QSOX1 QTMAN RAB20 RAB23 RAB25 RAB28 RAB29 RAB3GAP2 RAB5IF RAB6A RABAC1 RABEP1 RABGAP1 RABGAP1L RABGEF1 RABIF RABL2A RAC1 RAD1 RAD21 RAD51AP1 RAD51C RAD51D RAD54L2 RAE1 RAI14 RALY RANGAP1 RAP1B RAPGEF1 RAPGEF2 RARB RARS2 RASA1 RBBP5 RBBP7 RBBP9 RBIS RBM15 RBM23 RBM33 RBM4 RBM42 RBM45 RBM46 RBMX RBMX2 RBPMS RBX1 RCAN1 RCAN3 RCBTB2 RCC2 RDH10 RDX REEP1 RELN REPS1 RERE REST REV3L RFC1 RFC4 RFESD RFXANK RFXAP RGCC RHEB RHOA RHOG RHOT1 RIC1 RICTOR RIIAD1 RIMKLB RIMS2 RINT1 RIOK2 RIOK3 RIOX2 RIPOR2 RLIG1 RLIM RLN1 RMC1 RMDN1 RMND5A RMND5B RNASEK RNASET2 RNF111 RNF114 RNF115 RNF125 RNF126 RNF13 RNF130 RNF138 RNF14 RNF150 RNF167 RNF170 RNF181 RNF19A RNF2 RNF212 RNF216 RNF34 RNF38 RNF7 RNFT1 RNPEP RO60 ROGDI ROMO1 ROR2 RPA1 RPA2 RPA3 RPAP2 RPEL1 RPGR RPH3A RPIA RPL12 RPL13A RPL15 RPL19 RPL21 RPL22L1 RPL23 RPL24 RPL27A RPL3 RPL30 RPL31 RPL34 RPL35 RPL35A RPL36A RPL36AL RPL37 RPL39 RPL7A RPL9 RPLP1 RPLP2 RPN1 RPP21 RPP30 RPS10 RPS14 RPS18 RPS25 RPS26 RPS27 RPS27L RPS3 RPS4Y2 RPS6KA1 RPS7 RPS9 RPSA RRAGB RRAS2 RREB1 RRM2 RSF1 RSPO2 RSRP1 RSU1 RTKN2 RTN3 RTN4R RTRAF RTTN RUFY3 RUMY2 RUVBL1 S100PBP SAA1 SAAL1 SAE1 SALL2 SAMD12 SAMD4A SAP30 SAP30BP SAXO6 SBF2 SC5D SCAF8 SCAI SCARB2 SCCPDH SCFD1 SCLY SCML1 SCN10A SCRN3 SCYL2 SCYL3 SDCCAG8 SDF4 SDHAF3 SEC11A SEC13 SEC14L1 SEC23B SEC23IP SEC31B SEC61G SECISBP2 SEH1L SELENOH SELENOK SELENON SEMA3A SEMA3D SEMA3E SEPHS2 SERHL2 SERINC2 SERPINB8 SERTAD3 SESN1 SESTD1 SF3A2 SF3B3 SF3B4 SFRP1 SFT2D1 SGO1 SGO2 SH3GL1 SH3GLB1 SHC1 SHD SHMT2 SIAH1 SIAH2 SIMC1 SIN3A SIPA1 SIPA1L1 SIPA1L2 SIRT6 SKAP2 SKIC8 SLC12A9 SLC13A3 SLC18A2 SLC19A2 SLC1A5 SLC1A6 SLC22A2 SLC22A31 SLC25A20 SLC25A22 SLC25A39 SLC25A42 SLC25A6 SLC29A1 SLC30A5 SLC30A7 SLC33A1 SLC35A1 SLC35A5 SLC35B1 SLC35B2 SLC35C1 SLC35D2 SLC35F4 SLC35F5 SLC35G1 SLC39A10 SLC39A14 SLC3A1 SLC41A1 SLC43A3 SLC4A1AP SLC5A11 SLC68A1 SLC6A6 SLC71A1 SLC7A14 SLC7A7 SLC7A8 SLC7A9 SLC9A1 SLC9B1 SLC9D1 SLIRP SMC3 SMCO4 SMG7 SMG8 SMIM12 SMIM13 SMIM19 SMIM20 SMURF1 SMURF2 SMYD2 SMYD3 SMYD5 SNAPC1 SNRPD1 SNRPD2 SNRPE SNRPF SNRPN SNX18 SNX3 SNX4 SNX5 SOCS3 SOD2 SON SORCS3 SOX30 SP2 SPAG16 SPAG6 SPATA22 SPATA6L SPCS1 SPCS2 SPDL1 SPDYC SPIN4 SPINK8 SPINT2 SPOPL SPRTN SPRYD7 SPSB1 SPTBN1 SPTLC1 SQOR SRC SREBF1 SREK1 SRM SRP54 SRP9 SRPK1 SRRM1 SRSF11 SRSF12 SSH2 SSNA1 SSR2 SSR4 SSX2IP ST13 ST7 ST7L ST8SIA1 STAG1 STAG3 STAMBP STARD3NL STARD7 STIL STK25 STK26 STK32B STK38 STMN1 STOM STOX1 STPG1 STRBP STRN4 STT3B STX16 STX17 STX3 STX8 STXBP2 STXBP6 SUB1 SUDS3 SUMO1 SUMO2 SUMO3 SUN1 SUPV3L1 SVBP SVIP SVOPL SWAP70 SWT1 SYCP2L SYCP3 SYF2 SYNJ2 SYPL1 SYT16 SYTL4 SYVN1 TAB3 TACC2 TACC3 TADA2A TAF13 TAF5 TAFA4 TALDO1 TAMM41 TANGO6 TAOK3 TAPT1 TARDBP TASOR2 TAX1BP1 TBC1D1 TBC1D14 TBC1D16 TBC1D22B TBC1D30 TBC1D31 TBCA TBCK TBL1XR1 TCAIM TCEANC TCF12 TCP11 TCTN1 TDP1 TDP2 TECTA TECTB TEN1 TENT2 TENT4B TENT5C TES TFCP2 TFDP1 TFG TGS1 THAP4 THBS4 THOC2 THOC3 THOC7 THRB TIAM1 TIFA TIMM10B TIMM21 TIMM9 TIMMDC1 TIPARP TIPE1 TKTL2 TLK2 TLN2 TM2D1 TM2D2 TM2D3 TM9SF1 TM9SF2 TMA16 TMCC1 TMCO1 TMED4 TMED5 TMEM106B TMEM108 TMEM115 TMEM128 TMEM135 TMEM143 TMEM144 TMEM147 TMEM14A TMEM168 TMEM17 TMEM170A TMEM181 TMEM185A TMEM198 TMEM200A TMEM218 TMEM230 TMEM248 TMEM256 TMEM259 TMEM260 TMEM38B TMEM50A TMEM60 TMEM64 TMEM80 TMEM97 TMOD1 TMPO TMX2 TNFRSF11B TNRC6A TOGARAM2 TOM1L2 TOMM6 TOR1A TOR2A TP53 TP53I11 TPH2 TPK1 TPM3 TPR TPRA1 TPST1 TRABD TRAF3IP2 TRAF7 TRAFD1 TRAK1 TRAPPC1 TRAPPC2L TRAPPC3 TRAPPC4 TRDMT1 TRIM28 TRIM33 TRIM35 TRIM36 TRIM59 TRIM60 TRIM62 TRIP12 TRIP4 TRMT1L TRMT44 TRMT61B TROAP TRPA1 TRPC5 TRUB1 TSC22D2 TSEN15 TSKU TSN TSNAX TSPAN12 TSPAN5 TSPAN7 TSTD1 TTC5 TTC7B TTC8 TTF1 TTK TTL TUBA1C TUBA4B TUBE1 TUBGCP3 TULP3 TUSC2 TUSC3 TXNDC11 TXNDC17 TXNDC5 TYW1 TYW3 UAP1 UBA52 UBC UBE2A UBE2D1 UBE2E3 UBE2H UBE2I UBE2K UBE2L3 UBE2N UBE2Q2 UBE2R2 UBE2T UBE2U UBE2V2 UBE2W UBE2Z UBE3A UBE3C UBE3D UBIAD1 UBL5 UBQLN1 UBR5 UBXN1 UBXN6 UBXN8 UCHL1 UCHL3 UCMA UCP2 UFC1 UFM1 UGCG UGDH UGP2 UHRF1 UIMC1 UNC119B UNC13C UNC50 UNC5C UNC93A UNG UNKL UPF1 UPP1 UPP2 UQCR10 UQCR11 UQCRC1 UQCRH URI1 USB1 USF1 USF2 USO1 USP1 USP15 USP21 USP25 USP32 USP34 USP45 USP50 USP53 USP54 USP8 USP9X UST UTP11 UXS1 UXT VAC14 VAMP4 VAMP7 VCF1 VCPIP1 VDAC1 VEZF1 VEZT VIRMA VKORC1L1 VMP1 VPS13B VPS26B VPS26C VPS28 VPS35 VPS35L VPS37A VPS50 VPS72 VRK1 VTA1 VTI1A VWA8 WAC WAPL WASHC1 WASHC3 WDFY1 WDFY2 WDR11 WDR20 WDR24 WDR26 WDR35 WDR41 WDR47 WDR5 WDR55 WDR6 WDR75 WDR76 WDR89 WHRN WIPI2 WIZ WLS WRAP53 WRAP73 WRN WSB1 WWOX XPOT XRCC6 XRN1 XRN2 YAP1 YBX2 YEATS4 YES1 YIPF5 YJU2 YPEL5 YTHDF1 YWHAB YWHAH YWHAZ ZAR1 ZBED11 ZBTB10 ZBTB2 ZBTB35 ZBTB44 ZC3H7A ZC3HC1 ZCCHC17 ZCCHC7 ZCCHC9 ZDHHC1 ZDHHC20 ZDHHC7 ZDHHC9 ZFAND1 ZFAND3 ZFC3H1 ZFP64 ZFYVE19 ZFYVE21 ZHX1 ZHX3 ZMAT4 ZMIZ1 ZMPSTE24 ZNF101 ZNF142 ZNF215 ZNF22 ZNF251 ZNF280B ZNF280C ZNF326 ZNF395 ZNF407 ZNF419 ZNF449 ZNF451 ZNF461 ZNF532 ZNF558 ZNF559 ZNF561 ZNF638 ZNF654 ZNF664 ZNF677 ZNF710 ZNF738 ZNF76 ZNF77 ZNF772 ZNF84 ZNF850 ZNF93 ZNG1A ZNG1E ZNRF2 ZP3 ZP4 ZPR1 ZSCAN21 ZSCAN26 ZSCAN9 ZSWIM3 ZWILCH ZYG11B
Column: 12864_2020_6860_MOESM6_ESM.xlsx-H1_ZF_Oocyte_Specific-Gene_SymbolH

Genes (389): ACAD11 ACCSL ACTL6A ACTL8 ACTR10 AHSA1 AKIRIN2 AKTIP AMD1 ANAPC10 ANAPC11 ANKRD10 ANP32B ANXA7 ASF1A ATP5F1A ATP5F1C ATP5MC3 ATP5MG ATP5MJ ATP5PF AURKA AURKC B3GNT2 BCL2L10 BLCAP BOD1 BPGM BRD7 BRI3 BSCL2 BTF3 BTG4 C6orf52 CALM1 CALM2 CARMIL1 CCDC25 CCNB1 CCNB2 CCNG1 CCT8 CCZ1 CCZ1B CD164 CD59 CDK2AP2 CDK7 CENPP CEP78 CETN3 CFAP96 CFTR CHCHD2 CIAO2B CKS1B CKS2 CLEC10A CLK1 CLMB CNBP CNN3 CNRIP1 COA1 COMMD10 COMMD6 COPRS COPS8 COX6A1 COX6B1 COX6C COX7A2 COX7B COX7C CRLS1 CUL1 DAW1 DCUN1D5 DDX59 DEPDC7 DNAH11 DNAJA1 DNMT1 DPPA3 DPPA5 DPY30 DROSHA DYNC2H1 EBLN1 EEF1A1 EIF1 EIF2A EIF4A2 EIF4G2 ELOC ENY2 EPB41L5 EPSTI1 ETFA EXOSC7 EZHIP FAM220A FAU FDFT1 FHIT FN1 FTL GABARAPL2 GCH1 GDF9 GNPDA2 GSTM3 GTF2A1L GTF2A2 GTF2B GUCD1 H1-8 H3-3B HENMT1 HEXB HIGD2A HINT1 HMGB2 HNRNPA1 HPF1 HSF2BP HSP90AB1 HSPA8 HSPB1 HSPE1-MOB4 IAH1 IFT25 IFTAP INTS8 ITGAE ITGB3BP KHDC3L KLHL7 KPNA7 LAMB1 LGALS1 LIMA1 LMBRD1 LRRC17 LRRC49 LSM7 LTA4H MAD2L1 MAGOH MAP2K1 MED21 MEST METTL9 MGST2 MGST3 MOB4 MORF4L1 MRPL18 MSRA MT1G MTERF3 MYL12B MYOCOS NACA NAP1L1 NASP NDUFAB1 NDUFB9 NFKBIA NFU1 NGDN NLRP11 NLRP13 NLRP4 NOP10 NPC1 NPC2 NPM1 NSMCE4A NUP133 NUP35 NUP37 OAT ODC1 OOEP OOSP4A OOSP4B PABPC4 PAIP1 PARL PARP16 PCGF1 PCID2 PCNA PCP4L1 PDCD6 PFDN4 PFDN5 PIGF PITHD1 PLAAT3 PLCB1 POLB POLR1D POLR2F POLR2J PPIA PPP2R5C PRC1 PRDX3 PROSER1 PRR23E PSMA2 PSMA3 PSMA5 PSMB4 PSMB6 PSMG1 PTGES3 PTPN2 PTTG1 RABEP1 RAC1 RAN RBBP7 RESF1 REXO2 RGS2 RHOT1 RIIAD1 RIOK2 RMC1 RNF10 RNF114 RNF34 RPA3 RPL10 RPL10A RPL11 RPL12 RPL13 RPL13A RPL14 RPL15 RPL17 RPL18 RPL18A RPL19 RPL22L1 RPL23 RPL23A RPL24 RPL26 RPL26L1 RPL27 RPL27A RPL28 RPL29 RPL30 RPL31 RPL32 RPL35 RPL35A RPL36 RPL36A RPL37 RPL37A RPL38 RPL39 RPL4 RPL41 RPL5 RPL6 RPL7 RPL7A RPL8 RPLP0 RPLP1 RPLP2 RPN1 RPS10 RPS11 RPS12 RPS13 RPS14 RPS15 RPS15A RPS16 RPS17 RPS18 RPS19 RPS2 RPS20 RPS21 RPS23 RPS24 RPS25 RPS27 RPS27A RPS27L RPS28 RPS29 RPS3 RPS3A RPS4X RPS5 RPS6 RPS7 RPS8 RPSA RTRAF SDCCAG8 SDHB SEC61B SEC61G SERF1B SERF2 SERPINF1 SF3B1 SF3B6 SKP1 SKP2 SLBP SLC25A5 SLC3A1 SNRPE SNRPG SNX14 SNX3 SNX5 SOHLH2 SPCS1 SPCS2 SRI SRP19 STAG3 STRAP STX8 SUB1 SUGCT SUMO1 TACC3 TAMM41 TASOR TBCA TBPL1 TCL1A TDP1 TENT4A TFG THBS4 THOC7 TMBIM6 TMEM109 TMEM126A TMEM14B TMEM258 TMEM59 TMSB4X TOMM6 TOMM7 TPK1 TPM1 TPT1 TRMT112 TSG101 TUBB8 TUBB8B TXNDC17 UBA52 UBB UBC UBE2C UBE2D3 UBE2Q2 UBE2T UBL5 UGP2 UNC13C UQCRH UQCRQ WEE2 WFDC2 YPEL5 ZFAND5 ZFPM2 ZP3 ZP4 ZSWIM7
Column: 12864_2020_6860_MOESM5_ESM.xlsx-HE_H1_Genes-GeneH
Caption: 1.5 in two out of the three replicates in each study. This resulted in **4**  Additional file 5: Supplementary file 4. Lists of highly expressed genes in the three data sets (H1, H2, ZF) and statistically significantly overrepresented Kyoto Encyclopedia of Genes and Genomes (KEGG) pathways, and Gene Ontology (GO) Biological Process (BP), Molecular Function (MF), and Cellular Component (CC) categories based on Database for Annotation, Visualization and Integrated Discovery (DAVID v6.8) analysis. DAVID analysis is done separately for the three highly expressed gene lists and a comparative analysis of these individual results are presented

Genes (405): ACAD11 ACCSL ACTL6A ACTL8 ACTR10 AHSA1 AKIRIN2 AKTIP AMD1 ANAPC10 ANAPC11 ANKRD10 ANP32B ANXA7 ASF1A ATP5F1A ATP5F1C ATP5MC3 ATP5MG ATP5MJ ATP5PF AURKA AURKC B3GNT2 BCL2L10 BLCAP BOD1 BPGM BRD7 BRI3 BSCL2 BTF3 BTG4 C6orf52 CALM1 CALM2 CARMIL1 CCDC25 CCNB1 CCNB2 CCNG1 CCT8 CCZ1 CCZ1B CD164 CD59 CDK2AP2 CDK7 CENPP CEP78 CETN3 CFAP96 CFTR CHCHD2 CIAO2B CKS1B CKS2 CLEC10A CLK1 CLMB CNBP CNN3 CNRIP1 COA1 COMMD10 COMMD6 COPRS COPS8 COX6A1 COX6B1 COX6C COX7A2 COX7B COX7C CRLS1 CSNK2B CUL1 DAW1 DCUN1D5 DDX59 DEPDC7 DNAH11 DNAJA1 DNMT1 DPPA3 DPPA5 DPY30 DROSHA DYNC2H1 EBLN1 EEF1A1 EIF1 EIF2A EIF4A2 EIF4G2 ELOC ENY2 EPB41L5 EPSTI1 ETFA EXOSC7 EZHIP FAM220A FAU FDFT1 FHIT FN1 FTL GABARAPL2 GCH1 GDF9 GNPDA2 GSTM3 GTF2A1L GTF2A2 GTF2B GUCD1 H1-8 H3-3B HENMT1 HEXB HIGD2A HINT1 HMGB2 HNRNPA1 HPF1 HSF2BP HSP90AB1 HSPA8 HSPB1 HSPE1-MOB4 IAH1 IFT25 IFTAP INTS8 ITGAE ITGB3BP KHDC3L KLHL7 KPNA7 LAMB1 LGALS1 LIMA1 LMBRD1 LRRC17 LRRC49 LSM7 LTA4H MAD2L1 MAGOH MAP2K1 MED21 MEST METTL9 MGST2 MGST3 MOB4 MORF4L1 MRPL18 MSRA MT-ATP6 MT-ATP8 MT-CO1 MT-CO2 MT-CO3 MT-CYB MT-ND1 MT-ND2 MT-ND3 MT-ND4 MT-ND4L MT-ND5 MT-ND6 MT1G MTERF3 MYL12B MYOCOS NACA NAP1L1 NASP NDUFAB1 NDUFB9 NFKBIA NFU1 NGDN NLRP11 NLRP13 NLRP4 NLRP7 NOP10 NPC1 NPC2 NPM1 NSMCE4A NUP133 NUP35 NUP37 OAT ODC1 OOEP OOSP2 OOSP4A OOSP4B PABPC4 PAIP1 PARL PARP16 PCGF1 PCID2 PCNA PCP4L1 PDCD6 PFDN4 PFDN5 PIGF PITHD1 PLAAT3 PLCB1 POLB POLR1D POLR2F POLR2J PPIA PPP2R5C PRC1 PRDX3 PROSER1 PRR23E PSMA2 PSMA3 PSMA5 PSMB4 PSMB6 PSMG1 PTGES3 PTPN2 PTTG1 RABEP1 RAC1 RAN RBBP7 RESF1 REXO2 RGS2 RHOT1 RIIAD1 RIOK2 RMC1 RNF10 RNF114 RNF34 RPA3 RPL10 RPL10A RPL11 RPL12 RPL13 RPL13A RPL14 RPL15 RPL17 RPL18 RPL18A RPL19 RPL22L1 RPL23 RPL23A RPL24 RPL26 RPL26L1 RPL27 RPL27A RPL28 RPL29 RPL30 RPL31 RPL32 RPL35 RPL35A RPL36 RPL36A RPL37 RPL37A RPL38 RPL39 RPL4 RPL41 RPL5 RPL6 RPL7 RPL7A RPL8 RPLP0 RPLP1 RPLP2 RPN1 RPS10 RPS11 RPS12 RPS13 RPS14 RPS15 RPS15A RPS16 RPS17 RPS18 RPS19 RPS2 RPS20 RPS21 RPS23 RPS24 RPS25 RPS27 RPS27A RPS27L RPS28 RPS29 RPS3 RPS3A RPS4X RPS5 RPS6 RPS7 RPS8 RPSA RTRAF SDCCAG8 SDHB SEC61B SEC61G SERF1B SERF2 SERPINF1 SF3B1 SF3B6 SKP1 SKP2 SLBP SLC25A5 SLC3A1 SNRPE SNRPG SNX14 SNX3 SNX5 SOHLH2 SPCS1 SPCS2 SRI SRP19 STAG3 STRAP STX8 SUB1 SUGCT SUMO1 TACC3 TAMM41 TASOR TBCA TBPL1 TCL1A TDP1 TENT4A TFG THBS4 THOC7 TMBIM6 TMEM109 TMEM126A TMEM14B TMEM258 TMEM59 TMSB4X TOMM6 TOMM7 TPK1 TPM1 TPT1 TRMT112 TSG101 TUBB8 TUBB8B TXNDC17 UBA52 UBB UBC UBE2C UBE2D3 UBE2Q2 UBE2T UBL5 UGP2 UNC13C UQCRH UQCRQ WEE2 WFDC2 YPEL5 ZFAND5 ZFPM2 ZP3 ZP4 ZSWIM7
Column: 12864_2020_6860_MOESM5_ESM.xlsx-HE_H1_Genes-Gene_SymbolH

Genes (641): ACCSL ACTB ACTL8 ACYP1 ADD2 ADD3 AHSA1 AK6 AKIRIN2 AKTIP AMD1 ANAPC10 ANAPC11 ANKRD10 ANP32B ANXA7 ARHGAP18 ARL6IP1 ARMC1 ARMC2 ASF1A ATOX1 ATP5F1C ATP5MC3 ATP5ME ATP5MF ATP5MG ATP5MJ ATP5PF ATP6V0B ATP6V1D ATP6V1G1 AURKA B3GNT2 BARD1 BAZ1A BBIP1 BCCIP BCL2L10 BDH2 BOD1 BPGM BRI3 BRIX1 BSCL2 BTF3 BTG4 BUB1B C11orf58 C2orf76 C5orf58 C6orf52 CACNA2D1 CALM1 CALM2 CAMTA1 CARMIL1 CCDC146 CCDC25 CCDC59 CCNB1 CCNB3 CCNI CCT2 CCT8 CCZ1 CCZ1B CD164 CD59 CDC26 CDK2AP2 CDK7 CENPP CENPS-CORT CENPU CENPW CETN3 CFAP96 CFTR CHCHD2 CHEK1 CHEK2 CIAO2B CIRSR CISD1 CKAP2 CKS1B CKS2 CLEC10A CLK1 CMC2 CNBP CNN3 COA1 COMMD1 COMMD10 COMMD6 COPS8 COPS9 COX5B COX6A1 COX6B1 COX6C COX7A2 COX7B COX7C COXFA4 CRLS1 CRYZ CSDE1 CUL5 CUX1 CWC15 CYB5A CYSTM1 DAAM1 DBI DCDC2 DCP2 DDX3X DDX59 DEPDC7 DLG2 DLGAP5 DNAAF4 DNAH11 DNAI7 DNAJA1 DNAJC15 DNAJC19 DNAJC2 DNMT1 DPPA3 DPPA5 DPY30 DSTN DYNC1I2 DYNC2H1 DYNLL1 EBLN1 ECT2 EEF1A1 EEF1E1 EEF2 EFCAB10 EFCAB11 EIF1 EIF1AX EIF1B EIF2A EIF3M EIF4A2 EIF4G2 EIF5 EIF5B ELOC EMX1 ENY2 EPSTI1 ERGIC2 ERI1 ESCO2 ESF1 ETFA EXOSC3 EXOSC7 EZHIP FAM133B FAM13A FAM220A FAU FBXO5 FBXW12 FDFT1 FEZ2 FHIT FN1 FSAF1 FTL GABARAPL2 GABRP GARS1 GCH1 GDF9 GGCT GMNN GNG5 GNL3 GNPDA2 GSTM3 GTF2A2 GTF2B GTSF1 H1-1 H1-8 H2BK1 H3-3A H3-3B HENMT1 HEXB HHEX HIGD1A HIGD2A HINT1 HMGB1 HMGB2 HMGB3 HMGN1 HMGN2 HMMR HNRNPA1 HNRNPC HNRNPF HPF1 HPRT1 HSBP1 HSF2BP HSP90AA1 HSP90AB1 HSPA8 HSPB1 HSPE1 HSPE1-MOB4 IAH1 IFT25 IFTAP IMMP1L INTS8 IQGAP2 ITGAE ITGB3BP JAZF1 KDM1B KHDC3L KIF20B KLHL7 KPNA7 KRR1 KRTCAP2 KTN1 LAMB1 LAMTOR3 LAMTOR5 LARP7 LEF1 LGALS1 LGMN LIMA1 LMBRD1 LRRC17 LSM7 LUC7L3 LYAR LYPLAL1 MAD2L1 MAEL MAGOH MAP2K1 MAP3K7CL MAP9 MARCHF7 MBIP MDH1 MED19 MED21 MELK MGST2 MICOS10 MIS18A MITD1 MNAT1 MOB4 MORF4L1 MPHOSPH6 MRPL18 MRPL22 MRPL32 MSH3 MSRA MT1E MT1G MT1X MT2A MTERF3 MTF2 MTFR2 MTRES1 MXD1 MYCBP MYL12B MYOCOS N4BP2L2 NAP1L1 NASP NCOR1 NDUFA1 NDUFA13 NDUFAB1 NDUFB1 NDUFB2 NDUFB9 NEDD8 NFKBIA NGDN NLRP11 NLRP13 NLRP4 NLRP5 NLRP9 NOC3L NOP10 NPC1 NPC2 NPM1 NSMCE4A NSRP1 NUMB NUP35 NUP37 NUP54 NUSAP1 OAT ODC1 OOEP OOSP2 OOSP4A OOSP4B ORMDL1 OSBPL10 OST4 OSTC OTX2 PABPC1 PABPC4 PAIP1 PARK7 PARL PCGF1 PCID2 PCNA PCP4L1 PDCD5 PDCL3 PDE8B PDE9A PDPK1 PDPN PET100 PFDN2 PFDN4 PFDN5 PIK3C2A PITHD1 PLCB1 PLS1 POLB POLR1F POLR2F POLR2J POLR3G PPHLN1 PPIA PPIG PPP1CB PPP1R12A PPP2R3C PPP2R5C PPP3CA PRC1 PRDX3 PRELID2 PREPL PROSER1 PRPF40A PRR23E PSD3 PSIP1 PSMA2 PSMA3 PSMA4 PSMA5 PSMA7 PSMB6 PSMD11 PSMG1 PTGES3 PTMA PTPRK PTTG1 PWP1 R3HDM1 RAB11A RABEP1 RAC1 RAD51AP1 RAMAC RAN RASSF3 RBBP7 RBM34 RBM8A RBMX2 RBX1 RDX REC114 RESF1 REXO2 RGS2 RIIAD1 RIOK2 RMC1 RNF10 RNF181 RNF34 ROMO1 RPA3 RPL10 RPL10A RPL11 RPL12 RPL13A RPL15 RPL17 RPL18A RPL19 RPL21 RPL23 RPL23A RPL24 RPL26 RPL26L1 RPL27 RPL27A RPL28 RPL29 RPL30 RPL31 RPL32 RPL34 RPL35 RPL35A RPL36 RPL36A RPL37 RPL37A RPL38 RPL39 RPL41 RPL5 RPL6 RPL7 RPL7A RPL8 RPLP0 RPLP1 RPLP2 RPN1 RPN2 RPS10 RPS11 RPS12 RPS13 RPS14 RPS15 RPS15A RPS16 RPS17 RPS19 RPS2 RPS20 RPS21 RPS23 RPS24 RPS25 RPS26 RPS27 RPS27A RPS27L RPS28 RPS29 RPS3 RPS3A RPS4X RPS5 RPS6 RPS7 RPS8 RSL1D1 RTRAF SAA1 SAMD12 SAMD3 SCFD1 SCGB3A2 SDCCAG8 SDHB SEC61B SEC61G SEC62 SELENOF SELENOK SERF2 SET SF3A3 SF3B6 SGO1 SH2D4A SHLD1 SIAH1 SKP1 SKP2 SLBP SLC25A5 SLC39A10 SLC3A1 SLC4A7 SLF1 SLIRP SLU7 SMARCA2 SMC3 SMC4 SMKR1 SNAPIN SNRPB2 SNRPD1 SNRPD3 SNRPE SNRPF SNRPG SNX14 SOD1 SOHLH2 SON SPCS1 SPCS2 SPDL1 SREK1IP1 SRI SRP14 SRP19 SRPK1 SS18L2 SSB SSR3 SSR4 STAG3 STRAP STX8 SUB1 SUGCT SUMO1 SUMO2 SVOPL SYCP3 TACC3 TAF12 TAOK3 TARDBP TASOR TAX1BP1 TBCA TBPL1 TCL1A TENT5C TFG THOC2 THOC7 THRB THYN1 TIAM1 TIMM9 TM2D3 TMBIM6 TMCO1 TMEM126A TMEM14A TMEM14B TMEM256 TMEM258 TMEM50A TMEM59 TMEM60 TMSB4X TNRC6A TNRC6B TOMM6 TOMM7 TPD52 TPK1 TPRG1 TPT1 TRAPPC1 TRMT112 TSG101 TUBA1C TUBB8 TUBB8B TXNDC17 TXNDC9 UBA52 UBB UBE2C UBE2D3 UBE2Q2 UBE2T UBE2U UBE2V1 UBL5 UBXN4 UCHL1 UGP2 UHRF1 UHRF2 UNC13C UNG UQCRB UQCRH UQCRQ USP13 USP16 UXT VPS72 WDR41 WDR45B WEE2 WFDC2 YARS2 YEATS4 YPEL5 YWHAB YWHAQ ZCCHC17 ZCRB1 ZFAND2A ZFAND6 ZFPM2 ZNF706 ZP2 ZP3 ZP4
Column: 12864_2020_6860_MOESM5_ESM.xlsx-HE_H2_Genes-GeneH

Paper: PMC7346435 (part 2 of 3)
